Source: Rummagene, which extracts columns of genes from supplementary tables. Genes are given as human symbols even where the study used another organism, and not in the table's order.

Genes (10): ATP5PF, F12, F7, F11, F3, F10, F2, F5, F9, F8
Column: polymers-14-00628.nxml--Sample
Caption: to find this optimal combination. The detailed experimental design and results are presented in **Table 6**  Experiment F: Box–Behnken design and the results *F1F2F3F4F5F6F7F8F9F10F11F12F13F14F15F16F17

Paper: PMC8838635
